Source: Rummagene, which extracts columns of genes from supplementary tables. Genes are given as human symbols even where the study used another organism, and not in the table's order.

Genes (7): DPP4, DZANK1, EYA4, MED17, NAALADL2, NUDT5, PRSS48
Column: v1.xml-TABLE_2-Closest_gene

Paper: PMC7886969
